Source: Rummagene, which extracts columns of genes from supplementary tables. Genes are given as human symbols even where the study used another organism, and not in the table's order.

Genes (43): NASP, GMNN, CASP8AP2, SLBP, TYMS, USP1, MSH2, E2F8, TIPIN, RAD51AP1, CENPU, PCNA, BLM, FEN1, ATAD2, MCM5, UNG, MCM6, BRIP1, CCNE2, RAD51, GINS2, RPA2, POLA1, RFC2, UHRF1, CDC6, POLD3, RRM1, PRIM1, HELLS, MCM2, RRM2, CDCA7, WDR76, MCM4, EXO1, DTL, DSCC1, UBR7, CHAF1B, CLSPN, CDC45
Column: ADVS-8-2004320-s002.xlsx-Table_S5-Table_S5_Gene_sets_used_to_define_cell_cycle_stemness_and_telomerase_scores
Caption: Supplemental Table 1  Click here for additional data file

Genes (54): ECT2, TTK, PSRC1, LBR, KIF2C, BUB1, NCAPD2, CCNB2, CENPA, CDCA2, CDCA8, SMC4, NUF2, CDC25C, CKAP5, TACC3, HJURP, NEK2, TUBB4B, CDCA3, AURKB, TMPO, CENPE, G2E3, CENPF, UBE2C, KIF11, GAS2L3, CTCF, HMGB2, ANLN, CDC20, MKI67, NDC80, CBX5, JPT1, TPX2, CDK1, DLGAP5, KIF20B, TOP2A, NUSAP1, AURKA, CKS2, KIF23, CKAP2L, CKS1B, PIMREG, RANGAP1, ANP32E, CKAP2, GTSE1, BIRC5, HMMR
Column: ADVS-8-2004320-s002.xlsx-Table_S5-Unnamed_1
Caption: Supplemental Table 1  Click here for additional data file

Genes (54): H3-3B, RBM6, ASCL1, SOX4, HNRNPL, AFMID, TOX3, CCND2, LRTOMT, NELL2, PABPC1, SET, PTPRS, TIPE1, CHD7, BOC, RAB42, SPDYE5, CORO1C, PTMA, FBXO27, NFIB, LYZ, SPHKAP, TRA2A, CD24, TCF4, TFDP2, NEK5, AZGP1, EVI2A, EIF4B, POU5F1, BAZ2B, C6orf62, HAPLN1, EEF1A1, OPHN1, TATDN3, CAMK2N1, ZBTB8A, QPCTL, SOX2, MBOAT1, EGFR, ORC6, SRGAP2C, HNRNPH1, STMN2, SPDYE1, CCL5, FBLIM1, ZNF793, SOX11
Column: ADVS-8-2004320-s002.xlsx-Table_S5-Unnamed_2
Caption: Supplemental Table 1  Click here for additional data file

Genes (43): NFE2L3, RARRES2, CTSC, PIM2, COCH, DHFR, MIS18BP1, LYPLA1, SORL1, DSG2, PAICS, LCK, NLGN4X, TRIM22, PDCD2, GLDC, ECT2, CCNB1, THEMIS2, FKBP5, RAD51AP1, HMMR, NUP107, ALPL, CDC20, RRAS2, PASK, ADA2, TMX1, LRRN1, C1QBP, ANOS1, KCNS3, GABRB3, AKIRIN1, DSCC1, PARP1, PRMT3, POLE2, FRAT2, SLC39A10, ST6GAL1, IFITM1
Column: ADVS-8-2004320-s002.xlsx-Table_S5-Unnamed_3
Caption: Supplemental Table 1  Click here for additional data file

Genes (55): CDK2, SART1, CHEK1, MEN1, PPP2R1B, MRE11, PPP2R1A, XRCC6, KRAS, TGFB1, PPARG, EGF, HAT1, IGF1, RAD50, TERT, RFC1, PLK1, RTEL1, RAD17, MUS81, ATM, MSH3, PINX1, TP53, ZBTB48, POT1, TPP1, PARP1, RIF1, RB1, CHEK2, PTGES3, NOP10, PRKCA, XRCC5, TERF2, DKC1, MSH2, SSB, SMAD3, RAP1A, PRKDC, TINF2, TERF1, PAX8, SIRT6, SP1, BCL2, PRKCB, SIRT2, TEP1, NBN, SLX4, ACD
Column: ADVS-8-2004320-s002.xlsx-Table_S5-Unnamed_4
Caption: Supplemental Table 1  Click here for additional data file

Genes (211): PRIM2, LIG4, BARD1, NFRKB, MORF4L1, POLD3, RUVBL2, POLB, MSH3, IGHMBP2, RNF8, H2AX, RPA1, MCM8, XRCC2, RPA2, MCRS1, BATF, BRIP1, NONO, INO80D, HMGB1, AP5S1, TONSL, HELQ, REC8, CNTD1, NBN, SYCE3, MSH2, HMGB3, MSH4, SMC5, XRCC6, DMC1, EXO1, MLH1, XRCC4, GINS2, EME2, KASH5, LIG1, SWAP70, POLD2, NABP2, ACTL6A, SFPQ, TOP2A, UNG, NSMCE1, GINS4, RNF212, LEF1, TCF7, DAXX, KLHDC3, BLM, PRKDC, HUS1, NABP1, CCNB1IP1, TOP6BL, NCOA6, HUS1B, DNA2, RAD54L, POLM, SPIDR, RAD21, KDM4D, RPAIN, STRA8, DCAF1, NSMCE3, POLN, EXOSC6, MEIOB, CDC45, WRN, TRIP13, MND1, RAG1, SWI5, NSMCE4A, POLA2, ZSWIM7, ATRX, NHEJ1, CDC7, RHNO1, SLX4, CD40LG, UBE2N, RAD51, INO80E, PCNA, WDR48, HFM1, VRTN, TEX11, EXOSC3, POLA1, RPA4, ACTR5, RAD52, RNF138, ACTR8, RAD21L1, RPA3, PALB2, DCLRE1C, RUVBL1, RMI1, RAD51C, MUS81, RFC5, RAD54B, EXD2, YY1, AP5Z1, INO80C, RAD50, KAT5, SUPV3L1, TOP3B, PARP1, AICDA, SWSAP1, SYCP1, BRCA1, MRE11, RNF168, RTEL1, UCHL5, UBE2B, POLE2, FEN1, XRCC3, FBH1, PRDM9, TFPT, PIF1, MDC1, ERCC4, POLQ, SLX1A, RBM14, ATM, LIG3, RAD51AP1, ERCC1, RBPJ, XRCC1, HMGB2, RFC4, RECQL, SFR1, EME1, APEX2, TP53BP1, INO80, TSN, MSH6, RFC2, FANCM, MSH5, EID3, RFC3, THAP9, GEN1, PRIM1, POLD4, NSMCE2, PAGR1, RFC1, TOP3A, SSBP1, RBBP8, RAD51D, FAN1, RECQL4, SLX1B, TOP2B, POLE, MCM9, RAD51B, PAXIP1, MMS22L, INO80B, POLD1, PSMC3IP, ENDOG, REC114, TCF3, HSPD1, XRCC5, KIN, TREX1, SMC6, BCL11B, RECQL5, PSMD14, ZFYVE26, RMI2, APEX1, RAG2, TEP1, MLH3, SPO11, SETX, BRCA2
Column: ADVS-8-2004320-s002.xlsx-Table_S5-Unnamed_5
Caption: Supplemental Table 1  Click here for additional data file

Paper: PMC8061397
